Gene lists read by software from the paper's tables and supplementary files (Rummagene). Names were converted to human gene symbols, whatever the organism studied; row order is not kept.

Genes (17): SIRPD CD40LG IL3 LEPROT IL1RAPL2 IL22 IL36B GDF9 GDF6 BMP8A CSF2RB IL12B BMP7 LIF IFNA21 IFNW1 TNFSF11
Column: supp_gku611_nar-00872-x-2014-File011.pdf-0-Unnamed_1
Caption: SUPPLEMENTARY DATA

Genes (8): IFNE S100A8 IL36R IL7 IL17D IFNA2 CSF3 LEFTY1
Column: supp_gku611_nar-00872-x-2014-File011.pdf-0-Unnamed_2
Caption: SUPPLEMENTARY DATA

Genes (25): IL2RA CLEC4M ICOSLG CD69 SELP CTLA4 HLA-DRA LEMD1 VTCN1 TAPBPL CD7 SLAMF1 SERPINA3 CMA1 SERPING1 NPPB CD2 NCR3 CYSLTR1 FOXP3 TRIL PLA2G2A NFATC2 IFNLR1 ALOX15
Column: supp_gku611_nar-00872-x-2014-File011.pdf-1-IL1RL1
Caption: SUPPLEMENTARY DATA

Genes (8): AIF1 CLEC4A CD247 CD3G CTSG FYB1 OAS2 SIRPG
Column: supp_gku611_nar-00872-x-2014-File011.pdf-1-Unnamed_1
Caption: SUPPLEMENTARY DATA

Genes (13): BPI DEFB107B PLA2G2A SLC11A1 VPREB1 SELP TLR9 DEFB128 DEFB136 DEFB107A S100A12 DMBT1 SPAG11B
Column: supp_gku611_nar-00872-x-2014-File011.pdf-2-TNFSF11
Caption: SUPPLEMENTARY DATA

Genes (9): CD248 EPHA2 NRP2 ANGPT4 CCR2 AMOTL2 ZC3H12A TLX2 FGFR2
Column: supp_gku611_nar-00872-x-2014-File011.pdf-4-CXCL6_GCP-2
Caption: SUPPLEMENTARY DATA

Genes (7): MRPS17 MRPS25 SLC25A27 CYP11B2 UCP1 SFXN1 SLC25A48
Column: supp_gku611_nar-00872-x-2014-File011.pdf-6-ACSM2B
Caption: SUPPLEMENTARY DATA

Genes (13): ZNF382 ZNF501 ZFP28 GTF2IRD2 ZIK1 ZNF554 ZBTB20 ZNF425 ZNF45 ZFP3 CITED1 CASZ1 ZFP92
Column: supp_gku611_nar-00872-x-2014-File011.pdf-7-Unnamed_1
Caption: SUPPLEMENTARY DATA

Genes (13): ZNF541 ZBTB8B SP140 SIM1 ZNF514 ZNF618 SP8 LMCD1 AKNA ZNF233 CDC5L CNOT4 ZNF441
Column: supp_gku611_nar-00872-x-2014-File011.pdf-7-Unnamed_2
Caption: SUPPLEMENTARY DATA

Genes (31): ZNF711 MYOCD MSC POLR2D HNF4A ATF7 NR1I3 DMRT1 ATF3 PRDM1 NANOGNB ZNF829 DUXA ZNF862 DMRT2 VSX1 SOX9 LEF1 ZNF705G FOXI3 INHBA IRX2 KLF2 PAX6 RBPJL NR4A2 GTF2A1L CSRNP1 DLX3 WWTR1 ZBTB18
Column: supp_gku611_nar-00872-x-2014-File011.pdf-8-ZNF570
Caption: SUPPLEMENTARY DATA

Genes (16): ZNF397 FOXO4 ZNF81 CHD2 FOXS1 ZNF730 ZSCAN5B ZNF215 MYCN GLIS3 FOXJ1 ZNF773 VSX1 TCF7 CUX2 NCBP1
Column: supp_gku611_nar-00872-x-2014-File011.pdf-8-ZNF680
Caption: SUPPLEMENTARY DATA

Genes (5): TNP1 BRD8 KAT6B RBM14 SUPT3H
Column: supp_gku611_nar-00872-x-2014-File011.pdf-9-ZSCAN5D
Caption: SUPPLEMENTARY DATA

Genes (13): UTY SETD3 NAT8 H2BC18 BRCC3 H2AJ H4C4 BRPF3 H2AB2 TDRD3 PRM3 H2AC1 PRDM9
Column: supp_gku611_nar-00872-x-2014-File011.pdf-9-Unnamed_1
Caption: SUPPLEMENTARY DATA

Paper: PMC4132729
